Paper: PMC5984079
Source: Rummagene, which extracts columns of genes from supplementary tables. Genes are given as human symbols even where the study used another organism, and not in the table's order.

Column: mp2017115a.nxml--DISC1_Interactome
Caption: A total of 213 genes were selected for sequence analysis (**Table 1**)  DISC1 (Number 1) Interactome and RegulomeSORT1SOX10SRSF6STAT5ASV2BSYN1SYN2SYPTACR1TGFBITHOP1TIMM8ATMEM163TNFAIP8L2TNFRSF11BTP53RKTRIOBPTSNAXIP1aTUBB3UBL3UQCRC1aUSP7VASH2VPS45VRK2WDFY1XPOTZHX2ZIC1aZNF140
Genes (28): DCTN2 DPYSL3 DIXDC1 ATF7IP FBXO41 CCDC88A FEZ1 CTNNB1 AP4B1 ATF4 CEP290 GRB2 CLU ITSN1 GNB1 APP DCTN1 KALRN AKAP9 GSK3B GRIPAP1 ATF5 CDK5RAP3 CLIC1 AP4M1 EXOC4 CDC5L EIF3H

Column: mp2017115a.nxml--DISC1_Regulome
Genes (26): PAFAH1B1 TUBB RANBP9 SMC3 RAD21 YWHAZ TNIK PDE4D SYNE1 KCNQ1 NDE1 MACF1 PDE4B TUBG1 KIFAP3 SNX6 TRIO SH3BP5 IFT54 KIF3A OLFM1 NDEL1 WNT3A TSNAX YWHAE PCNT

Column: mp2017115a.nxml--Unnamed_2
Genes (29): BEX2 BBS4 ARC CCNE1 APPL2 CTTN ACTG2 BLZF1 CCND2 ADCY3 ATP6V0A1 CPLX2 CHMP1A BDNF CAMK1D SPMIP10 BANK1 ADCY1 AKT1 CORO1B CAMK4 ARHGEF11 CLINT1 CACNA1C COMMD1 CETP CALM3 ANKRD16 CHRNA5

Column: mp2017115a.nxml--Unnamed_3
Genes (26): GRIN2B HERPUD1 EEF2K GNB1L H2BC15 EEF1E1 FHIT CYB5R2 GABBR1 DUSP6 EGR4 GRIN1 DTNBP1 EGR3 ERBB2 ERBB3 GRIA3 DLGAP1 HIPK2 DYNLL1 EGR2 DLG2 GABRA5 GRM3 DMRT2 GRIA1

Column: mp2017115a.nxml--Unnamed_4
Genes (27): MDFIC MYRIP NAPB MCPH1 HNRNPK NFKBIA ITPR1 NOS1 HOOK3 HSPA2 NRG1 IL9R NCOR2 NRXN3 NDN MMP7 ID1 NEK1 MTPAP LIMA1 LPIN1 LITAF NOS1AP JUNB MGLL NOTCH4 MARCHF3

Column: mp2017115a.nxml--Unnamed_5
Genes (28): RGS4 SNPH RAB3A SCHIP1 PPARGC1A SLC17A7 SKAP1 OGFR SERPINI1 PRR18 PRRC2A OPTN RHOA PPP4R2 POU6F1 OLIG2 RPS6KA2 NUDT1 SORCS3 PITPNM1 PRKCB PDE4A NSUN6 PCBP1 SLC41A2 SNAP91 SMC1A PAK3

Column: mp2017115a.nxml--Unnamed_6
Genes (27): SYP XPOT SOX10 VASH2 WDFY1 TNFRSF11B TMEM163 TIPE2 UBL3 TRIOBP SORT1 TGFBI TIMM8A VRK2 SV2B TACR1 SRSF6 STAT5A USP7 SYN2 ZNF140 TUBB3 SYN1 TP53RK THOP1 ZHX2 VPS45

Column: mp2017115x2.xlsx-S1_GeneList-Gene_Symbol_RefSeq
Caption: Click here for additional data file
Genes (211): NRXN3 CHRNA5 PDE4D CTNNB1 DCTN2 SERPINI1 OPTN CALM3 ERBB4 DST GRIN2A WDFY1 MACF1 RHOA KIFAP3 IFT54 TMEM163 CCDC88A YWHAE NCOR2 LITAF GABBR1 CACNA1C NDE1 SYN2 EXOC4 PCBP1 EGR4 DTNBP1 SYNE1 GRB2 ERBB2 KALRN STAT5A RAB3A UBL3 HNRNPK FHIT SPMIP10 PITPNM1 PDE4A NUMB SH3BP5 TUBG1 DLG2 CCND2 CDC5L PRRC2A LPIN1 SRSF6 CAMK4 GRIA1 CHMP1A GRM3 MDFIC XPOT APPL2 FEZ1 NAPB EGR2 ACTG2 TIPE2 MARCHF3 MMP7 NFKBIA USP7 BEX2 ZNF140 NOS1 DUSP6 BDNF TIMM8A MTPAP H2BC15 CLINT1 HLA-DQA1 EIF3H BCR SNAP91 KIF5C YWHAZ CTTN SLC1A2 TNIK MCPH1 VRK2 HIPK2 COMMD1 SNPH DYNLL1 GJA5 SCHIP1 SMC1A BBS4 DIXDC1 SYP TNFRSF11B DLGAP1 NUDT1 PCM1 ADCY3 WNT3A AP4M1 TSNAX EEF1E1 HSPA2 PAK3 ITPR1 NFKB2 AP4B1 TGFBI SLC41A2 BRD1 ZIC1 GNB1 MYRIP DCTN1 SNX6 POU6F1 NRXN1 GRIA2 FBXO41 NOTCH4 CDK5RAP3 TSNAXIP1 ARC MGLL IL9R RAD21 OLIG2 AKAP9 UQCRC1 GABRA5 ITSN1 NRG1 DPYSL3 CYB5R2 SOX10 ATF4 GRIN1 TRIO PDE4B LIMA1 HOOK3 PAFAH1B1 DISC1 EGR3 ADCY1 JUNB CPLX2 SORCS3 HERPUD1 TUBB OGFR BLZF1 NEK1 NOS1AP OLFM1 APP AKT1 MAP1A CEP290 GNB1L PCNT SORT1 KCNQ1 NSUN6 SKAP1 PRR18 GRIN2B THOP1 KIF3A CLIC1 SLC17A7 RGS4 ATF7IP CCNE1 TACR1 SYN1 NDN SV2B GRIPAP1 SMC3 ZHX2 RANBP9 PPARGC1A ERBB3 PRKCB NDEL1 VASH2 RPS6KA2 BANK1 ARHGEF11 PPP4R2 CORO1B GRIA3 GSK3B EEF2K CLU ANKRD16 VPS45 CETP TUBB3 ATF5 CIT ATP6V0A1 TRIOBP ID1 TP53RK CAMK1D DMRT2

Column: mp2017115x2.xlsx-S8_CaseControlGeneInteractome-Gene
Caption: Click here for additional data file
Genes (53): AKAP9 CCDC88A PDE4B RANBP9 PAFAH1B1 DCTN1 GSK3B TRIO CDK5RAP3 SYNE1 KIFAP3 ATF7IP ATF4 OLFM1 CTNNB1 MAP1A DPYSL3 MACF1 AP4M1 KIF3A PDE4D WNT3A NDEL1 ITSN1 IFT54 TNIK CIT SMC3 CLU CEP290 KALRN YWHAZ CDC5L EIF3H EXOC4 TUBG1 FEZ1 YWHAE FBXO41 SNX6 NDE1 PCNT DIXDC1 GRIPAP1 ATF5 DISC1 RAD21 SH3BP5 AP4B1 DST KCNQ1 DCTN2 APP

Column: mp2017115x2.xlsx-S11_CaseControlGeneRegulome-Gene
Caption: Click here for additional data file
Genes (123): EEF2K NSUN6 CYB5R2 SORT1 KIF5C TP53RK CTTN ID1 GABRA5 NRG1 GRIN2B CCND2 DUSP6 TNFRSF11B PCBP1 CHRNA5 SNAP91 MYRIP GJA5 ATP6V0A1 SCHIP1 VRK2 NOS1 PCM1 CLINT1 OPTN ADCY1 HSPA2 MMP7 PDE4A SRSF6 CORO1B DMRT2 APPL2 NEK1 ERBB3 GRM3 NRXN1 EGR2 BANK1 SPMIP10 NRXN3 ERBB2 RGS4 CAMK4 ZHX2 NFKB2 EGR3 PPP4R2 PAK3 NAPB ITPR1 RPS6KA2 PRKCB ARHGEF11 BRD1 SYN1 SYP HOOK3 ANKRD16 EGR4 LIMA1 LPIN1 TACR1 WDFY1 CETP SKAP1 CCNE1 DTNBP1 MTPAP FHIT ZIC1 NUMB NCOR2 BDNF TRIOBP SMC1A USP7 SLC17A7 SOX10 HERPUD1 TGFBI GNB1L SERPINI1 SLC1A2 MCPH1 DLGAP1 NUDT1 STAT5A CACNA1C VASH2 GRIA3 DLG2 THOP1 LITAF MDFIC GRIN2A BBS4 ZNF140 ADCY3 ERBB4 NFKBIA HIPK2 XPOT VPS45 SNPH UQCRC1 GRIA2 BEX2 SORCS3 PPARGC1A MARCHF3 HLA-DQA1 RAB3A SV2B BCR NOS1AP BLZF1 SLC41A2 TSNAXIP1 MGLL AKT1 GRIA1

Column: mp2017115x2.xlsx-S14_QuantitativeGeneInteractome-Gene
Caption: Click here for additional data file
Genes (49): DCTN2 FBXO41 CDK5RAP3 KALRN SNX6 EXOC4 GRIPAP1 CEP290 RAD21 AP4M1 ATF4 OLFM1 CIT PDE4D KCNQ1 TRIO AP4B1 ATF5 KIFAP3 AKAP9 EIF3H ATF7IP FEZ1 NDEL1 MACF1 IFT54 DISC1 CCDC88A KIF3A DCTN1 MAP1A GSK3B NDE1 ITSN1 DIXDC1 SMC3 DPYSL3 DST CTNNB1 PCNT WNT3A APP PAFAH1B1 SYNE1 SH3BP5 TNIK YWHAZ RANBP9 PDE4B

Column: mp2017115x2.xlsx-S16_QuantitativeGeneRegulome-Gene
Caption: Click here for additional data file
Genes (109): THOP1 CAMK4 VRK2 TGFBI MGLL NCOR2 SRSF6 XPOT ATP6V0A1 SLC41A2 ID1 BBS4 STAT5A DLGAP1 GABRA5 SV2B NRG1 TSNAXIP1 CTTN ERBB3 LIMA1 ERBB4 MCPH1 NRXN1 CLINT1 HIPK2 ADCY3 SYP SCHIP1 DLG2 CHRNA5 PDE4A SLC17A7 WDFY1 PRKCB CORO1B ARHGEF11 MYRIP DTNBP1 USP7 BDNF BANK1 EGR3 NUDT1 TRIOBP GRIA1 BCR CCND2 BLZF1 CACNA1C DUSP6 LPIN1 CYB5R2 GNB1L PCM1 EGR2 SMC1A NFKBIA SNPH GRIN2A GRM3 ANKRD16 NUMB HSPA2 TACR1 BRD1 NAPB KIF5C NOS1 HERPUD1 UQCRC1 SYN1 EEF2K TP53RK MTPAP SORCS3 LITAF VASH2 HLA-DQA1 SKAP1 RGS4 VPS45 PPARGC1A SPMIP10 NOS1AP NRXN3 RPS6KA2 NFKB2 GRIN2B SOX10 CETP NSUN6 ERBB2 TNFRSF11B ZHX2 MARCHF3 SNAP91 GRIA3 SORT1 EGR4 NEK1 ZNF140 HOOK3 DMRT2 ADCY1 CCNE1 APPL2 SERPINI1 ITPR1
